Source: Rummagene, which extracts columns of genes from supplementary tables. Genes are given as human symbols even where the study used another organism, and not in the table's order.

Genes (41): ACVR2B, ADM, ADRB2, AREG, ARHGAP24, ARRDC3, ATOH8, CEBPB, CHAC1, CSPG5, FAXDC2, FOXJ1, GOLGA4, HEY1, HOXA1, HRK, HSPA1B, IGFBP5, JMY, KLF4, LAMC2, MAF, MBNL1, MELTF, NR4A2, NRARP, OPTN, OXR1, PDGFB, PLK2, RFLNB, RORA, SH3GLB1, SIAH1, SMAD7, SYNGR3, TFAP4, TNFAIP3, VEGFA, YOD1, ZNF385B
Column: 95207.nxml-Table_1-mRNA_target

Genes (40): ACVR2B, ADM, ADRB2, AREG, ARHGAP24, ARRDC3, ATOH8, CEBPB, CHAC1, CSPG5, FAXDC2, FOXJ1, GOLGA4, HEY1, HOXA1, HRK, HSPA1B, IGFBP5, JMY, KLF4, LAMC2, MAF, MBNL1, MELTF, NR4A2, NRARP, OPTN, OXR1, PDGFB, PLK2, RFLNB, RORA, SIAH1, SMAD7, SYNGR3, TFAP4, TNFAIP3, VEGFA, YOD1, ZNF385B
Column: 95207.nxml-Table_2-Target

Genes (10): ADRB2, ATOH8, CEBPB, FAXDC2, KLF4, SIAH1, SMAD7, TFAP4, TIPARP, VEGFA
Column: 95207.nxml-Table_3-mRNA

Paper: PMC11684161
